Source: Rummagene, which extracts columns of genes from supplementary tables. Genes are given as human symbols even where the study used another organism, and not in the table's order.

Genes (565): AARS2 AASS ABCD3 ABCF1 ABCF2 ABHD10 ABHD11 ABI1 ACAA2 ACACA ACAD11 ACAD8 ACAD9 ACADM ACADS ACADVL ACAT1 ACOT8 ACOT9 ACOX1 ACOX3 ACTB ACTN1 ACTN4 AFG3L2 AGPS AHNAK AHNAK2 AHSA1 AIFM1 AK4 AKAP1 ALAS1 ALB ALDH18A1 ALDH1B1 ALDH2 ALDOA AMBRA1 AMOTL2 ANXA2 AP2M1 ARCN1 ARG1 ARPC4 ATAD1 ATAD3A ATAD3B ATP2A2 ATP5F1A ATP5F1B ATP5F1C ATP5MG ATP5PB ATP5PD ATP5PO AZGP1 BAG2 BDH1 C1QBP CAD CALML3 CALML5 CAPN1 CARD19 CASP14 CAT CCDC88C CCS CCT6A CDK1 CDK5RAP1 CDSN CHCHD3 CHCHD6 CLINT1 CLPB CLPP CLPX CLTC CMC2 CNOT12 COLGALT1 COPB1 COX4I1 COX5A COX5B COX7A2 CPOX CPS1 CPT1A CRAT CRYZ CSE1L CSN1S1 CSN2 CSN3 CSTA CTSD CYB5R3 CYC1 DAP3 DARS2 DBT DCD DCXR DDOST DDX21 DDX39A DDX3X DECR1 DECR2 DGUOK DHRS4 DHX30 DHX9 DKC1 DLAT DLD DLST DMAC2 DNAJA3 DNAJB6 DNAJC11 DSC1 DSG1 DSP DVL1 DVL2 DVL3 DYNC1H1 ECH1 ECI2 EEF1A1 EEF1G EEF2 EIF2S3 EIF4A1 EIF4G1 ELAC2 ENO1 ERAL1 ERBIN ETF1 ETFA ETFB EZR FARSB FASTKD2 FASTKD3 FASTKD4 FASTKD5 FAU FBL FHL2 FHL3 FLG FLG2 FLNA FLNC FN1 FOXRED1 FPGS GAPDH GATB GATC GFM1 GFM2 GLS GLUD1 GNAI3 GNPAT GOT2 GPD2 GRPEL2 GRSF1 GSDMA GSTK1 GTPBP3 GTPBP6 GUF1 H1-0 H1-2 H2AC12 H2BC12 H3C1 H4C1 HACL1 HADHA HADHB HARS2 HAX1 HBA1 HCCS HDHD3 HDHD5 HK1 HK2 HLA-A HNRNPA1 HNRNPA2B1 HNRNPU HRNR HSD17B10 HSD17B4 HSDL2 HSP90AA1 HSP90AB1 HSP90B1 HSPA1B HSPA5 HSPA8 HSPA9 HSPB1 HSPD1 HSPE1 IARS2 IDH2 IDH3A IDH3B IDH3G IMMT INA IVD JUP KPNB1 LACTB LACTB2 LARS2 LDHA LDHB LETM1 LGALS1 LMNA LONP1 LONP2 LRPPRC LYZ MAP1B MAVS MCCC1 MCCC2 MCU MDH2 ME2 MGME1 MIEF1 MLF2 MRPL1 MRPL11 MRPL12 MRPL13 MRPL15 MRPL16 MRPL17 MRPL19 MRPL21 MRPL22 MRPL23 MRPL24 MRPL28 MRPL3 MRPL30 MRPL37 MRPL38 MRPL39 MRPL43 MRPL44 MRPL45 MRPL46 MRPL47 MRPL48 MRPL50 MRPL58 MRPS10 MRPS12 MRPS2 MRPS22 MRPS23 MRPS24 MRPS25 MRPS27 MRPS30 MRPS31 MRPS34 MRPS35 MRPS5 MRPS6 MRPS7 MRPS9 MSN MT-CO2 MTCH2 MTERF3 MTG2 MTHFD1L MTIF2 MTNAP1 MTPAP MTRF1L MTX2 MYCBP2 MYH9 MYL6 MYO19 MYO1C NAMPT NCBP2AS2 NDUFA10 NDUFA12 NDUFA2 NDUFA5 NDUFA6 NDUFA9 NDUFAF2 NDUFAF4 NDUFAF5 NDUFB4 NDUFS1 NDUFS2 NDUFS3 NDUFS6 NDUFS7 NDUFS8 NDUFV1 NDUFV2 NDUFV3 NFS1 NLN NNT NONO NT5DC2 NUDT12 NUDT19 NUP153 NUP214 NUP62 NUP88 NUP93 NUP98 OAT OCIAD1 OGDH OPA1 PABPC1 PABPC4 PC PCBP1 PCCA PCCB PCK2 PDCD6IP PDHA1 PDHX PDK1 PDK2 PDP1 PDP2 PEX13 PEX14 PEX5 PGAM5 PHB1 PHB2 PHYH PITRM1 PKM PLEC PLOD1 PMPCB PNPLA8 PNPT1 POF1B POLDIP2 POLG POLRMT PPIA PPIF PRDX1 PRDX2 PRDX3 PRKDC PRORP PRSS1 PSMB4 PSMB5 PTBP1 PTCD1 PTCD3 PTPMT1 PYCR1 PYCR2 PYGM RAB10 RAB13 RAB14 RAB1A RAB1B RAB2A RAB35 RAB5A RAB5C RAB7A RAB8A RAC2 RAC3 RACK1 RAE1 RAN RANBP2 RAP1B RAP2C RARS2 RBM14 RBMX RCC1L RPL10 RPL10A RPL11 RPL13 RPL13A RPL15 RPL17 RPL18 RPL18A RPL19 RPL21 RPL22 RPL23 RPL23A RPL24 RPL27 RPL27A RPL28 RPL29 RPL3 RPL32 RPL34 RPL35A RPL36 RPL36A RPL36AL RPL4 RPL5 RPL6 RPL7 RPL7A RPL8 RPL9 RPLP0 RPN2 RPS11 RPS14 RPS15A RPS16 RPS2 RPS23 RPS24 RPS27 RPS27A RPS3 RPS4X RPS6 RPS8 RPS9 RPSA RPUSD3 RRAS RRAS2 RTL8C RUVBL2 S100A7 S100A8 S100A9 SAMM50 SCO1 SCP2 SDHA SDHB SERPINA12 SERPINB12 SERPINB3 SERPINB4 SERPINH1 SFN SFPQ SFXN1 SFXN3 SHMT2 SLC25A1 SLC25A10 SLC25A11 SLC25A12 SLC25A13 SLC25A20 SLC25A22 SLC25A24 SLC25A3 SLC25A4 SLC25A5 SLC25A6 SLC30A9 SMC2 SNRPB SPCS3 SQOR SQSTM1 SRI SRSF3 SSBP1 STAT3 STOML2 SUCLA2 SUCLG1 SUCLG2 TARS2 TCP1 TDRKH TECR TFB2M TFRC TGM1 TGM3 TIMM29 TIMM44 TIMM50 TJP2 TLN1 TMEM33 TOMM40 TOP1 TOP1MT TOP3A TPM3 TRAK1 TRAP1 TRMT10C TSFM TST TUBA1C TUBA4A TUBB TUBB2A TUBB4B TUBB6 TUFM TXN TYSND1 UBAP2L UBXN4 UQCRC1 UQCRC2 UQCRFS1 VCP VDAC1 VDAC2 VDAC3 VIM VWA8 XPO1 YARS2 YME1L1 YWHAB ZC3HAV1 ZNF185
Column: MOL2-15-1432-s001.xlsx-Combined_Proteins_w_o_Peptides-Gene
Caption: biotin, and the biotinylated proteins recovered by streptavidin pull‐down were identified by MS (Data **S1**)  Data S1. MS/MS data for peptides copurifying with STAT3‐BioID  Click here for additional data file

Paper: PMC8096790
